Paper: PMC10092142
Source: Rummagene, which extracts columns of genes from supplementary tables. Genes are given as human symbols even where the study used another organism, and not in the table's order.

Column: JEZ-339-13-s001.xlsx-ST4_LS_Env_var_sources-Strain_ID
Caption: system, though it has been discussed in more detail elsewhere (e.g., Bedford & Hoekstra, 20**1**)  Supplementary information  Click here for additional data file
Genes (6): CR1, KNG1, MMP12, SAT1, SLC4A1, UNK
